Gene lists read by software from the paper's tables and supplementary files (Rummagene). Names were converted to human gene symbols, whatever the organism studied; row order is not kept.

Genes (19): AR, ATM, BARD1, BRCA1, BRCA2, BRIP1, CASP8, CDH1, CHEK2, DIRAS3, ERBB2, NBN, PALB2, PTEN, RAD50, RAD51, STK11, TGFB1, TP53
Column: 41598_2018_Article_29471.nxml--Gene
Caption: breast cancer (Table 1) exhibited a number of somatic mutation in the sputum (Table **4**)  Somatic mutations of the predisposing genes in women with NTM infection in the absence of breast cancerchr2BRCA1BRCA2BRIP1CHEK2ERBB2TP53chr11PALB2TGFB1

Paper: PMC6063893
